Paper: PMC11781159
Gene lists read by software from the paper's tables and supplementary files (Rummagene). Names were converted to human gene symbols, whatever the organism studied; row order is not kept.

Column: ijbsv21p1174s1.pdf-0-Gene
Genes (12): AKR1C3, CCND1, COL10A1, DEFB1, GATA6, GDF15, IGFBP1, IGFBP3, LMO2, NQO1, SMIM3, TFPI

Column: ijbsv21p1174s1.pdf-0-Gene_1
Genes (12): ACTC1, CHST10, CPAMD8, CRISPLD2, CYB5R2, DPT, PALLD, QDPR, RAPGEF5, SGCE, TBXT, TRIM29

Column: ijbsv21p1174s1.pdf-1-DCXR
Genes (46): ABLIM1, AOX1, ATF3, CHMP4C, CLEC3A, CLTRN, CNMD, COL6A2, DMKN, ENPP2, EPAS1, FOXF2, FOXQ1, HAS2, HMGB1, HMOX1, HOPX, HYAL1, IBSP, KRT19, LDLR, LY75, LYVE1, MAP3K14, MIB2, MICU1, MT1F, MT1G, MT1M, NEFM, NOX4, PAQR3, PDLIM1, QSOX1, S100A2, SCGB1D2, SCGB2A2, SCRN1, SDR16C5, SHISA2, SIRT3, SNX5, TEX14, TOR2A, VAMP8, ZNF185

Column: ijbsv21p1174s1.pdf-2-PIK3CA
Genes (42): ACO1, ACSL4, ALOX12, ALOX12B, ALOX15, ALOX15B, ALOX5, ALOXE3, ATG13, ATG16L1, ATG3, ATG4D, ATG5, ATG7, BECN1, CARS1, FLT3, GABARAPL1, GABARAPL2, GLS2, GOT1, HMOX1, HRAS, IREB2, KEAP1, KRAS, LPCAT3, MAP1LC3A, NCOA4, NRAS, PHKG2, SCP2, SLC1A5, SLC38A1, SNX4, TF, TFR2, TFRC, TP53, ULK1, WIPI1, WIPI2

Column: ijbsv21p1174s1.pdf-2-CLTRN
Genes (39): ACO1, ACSL1, ACSL4, ADAM23, CIRBP, COX4I2, CPEB1, CYGB, DDR2, DPEP1, EGR1, ELAVL1, FADS2, FAR1, FOXO4, GJA1, GSTZ1, HMOX1, IDO1, IREB2, KDM5A, KLF2, LIFR, NDRG1, PGRMC1, PIEZO1, PTPN6, SLC39A7, SLC7A11, STING1, TFRC, TIMP1, TP53, TRIM21, TRIM26, TRIM46, USP11, YAP1, YTHDC2

Column: ijbsv21p1174s1.pdf-2-HSF1
Genes (46): AKT1S1, ASAH2, BEX1, CDH1, CREB1, CREB3, CREB5, ECH1, ETV4, FABP4, FGF21, FTMT, GOT1, GPX4, HIF1A, KIF20A, MLST8, MTOR, PARP1, PARP10, PARP11, PARP12, PARP14, PARP15, PARP16, PARP2, PARP3, PARP4, PARP6, PARP8, PARP9, PDSS2, PLA2G6, PROM2, RPTOR, RRM2, SCD, SENP1, SIRT1, SIRT6, SLC7A11, TFRC, TMSB4X, TMSB4Y, TXN, TYRO3

Column: ijbsv21p1174s1.pdf-3-ULK2
Genes (38): ABCC1, ACSL4, ACVR1B, ALOX12, ALOX15, BAP1, BECN1, BID, CDKN2A, CDO1, CHAC1, DPP4, EGFR, ELAVL1, EPAS1, GOT1, HIF1A, HILPDA, HMOX1, KEAP1, LPCAT3, MAPK1, MAPK14, MAPK3, MAPK8, MAPK9, MYB, NCOA4, NOX4, PEBP1, PRKAA1, PRKAA2, SAT1, SLC1A5, SOCS1, TGFBR1, TP53, ZEB1

Column: ijbsv21p1174s1.pdf-3-KDM6B
Genes (37): ACSL4, AKR1C1, AKR1C2, AKR1C3, ALOXE3, ATF3, ATF4, CCDC6, CFL1, CHAC1, CISD1, FANCD2, FTH1, FTMT, GCLC, GPX4, GSK3B, HMOX1, HSF1, HSPA5, HSPB1, IFNG, IREB2, KDM5C, KMT2D, METTL14, MIB1, MT1G, MUC1, NCOA4, NFE2L2, NQO1, RB1, SLC3A2, SLC40A1, SLC7A11, SQSTM1

Column: ijbsv21p1174s1.pdf-3-MEG8
Genes (39): ADAMTS13, ADIPOQ, CAMKK2, CAV1, CBS, CDC25A, CDH1, CHMP1A, CISD2, DHODH, ENO3, ENPP2, EZH2, G6PD, GPX4, HSPB1, IL6, KDM4A, LCN2, MARCHF5, MEF2C, MGST1, MPC1, NF2, OTUB1, PDK4, PEDS1, PPARD, PRDX6, PROK2, RBMS1, SESN2, SIRT2, SLC7A11, SMPD1, SOX2, SRSF9, TRIB2, VCP

Column: ijbsv21p1174s1.pdf-4-HMOX1
Genes (44): ACSL4, ALOX12, ANO6, AQP3, AQP5, AQP8, ATF3, ATF4, ATM, BACH1, BECN1, CD82, CTSB, CYB5R1, DNAJB6, EGLN2, ELOVL5, FADS1, FBXW7, HMGB1, IDH1, IFNG, IL1B, IL6, IREB2, KEAP1, LONP1, LPIN1, MIOX, MTDH, NOX4, NR1D1, NR1D2, PANX1, PEX10, POR, PTEN, SIRT1, TAFAZZIN, TBK1, TLR4, TNFAIP3, USP7, YY1AP1

Column: ijbsv21p1174s1.pdf-4-ATF4
Genes (37): ACSL3, BMAL1, BRD4, CA9, CBS, CD44, CDKN1A, CISD2, ENPP2, FADS2, FH, FTH1, GPX4, HELLS, HIF1A, HSPA5, ISCU, JUN, MTOR, NF2, NFE2L2, NFS1, OTUB1, PLIN2, PML, PRDX6, SCD, SESN2, SLC40A1, SLC7A11, SQSTM1, SRC, STAT3, TMBIM4, TP53, TP63, VDAC2

Column: ijbsv21p1174s1.pdf-4-PTPN18
Genes (41): ABCC5, ALB, ANGPTL7, BNIP3, CHAC1, CISD3, DDIT4, DUSP1, FTH1, FTL, FURIN, GALNT14, GPX2, GPX4, GSTM1, HSPB1, KLHDC3, LCN2, MAPKAP1, MLST8, MS4A15, MT3, MTOR, NCF2, NFE2L2, NOS2, OXSR1, PRR5, PTGS2, RARRES2, RICTOR, SELENOS, SLC40A1, SLC7A11, SRXN1, TERT, TF, TFRC, TXNRD1, UBC, USP11

Column: ijbsv21p1174s1.pdf-5-AGPAT3
Genes (50): ACADSB, ACSL4, AEBP2, AGPS, AMN, BRD7, BRPF1, CDCA3, CHP1, CYP4F8, DCAF7, FAR1, GPAT4, GRIA3, GSK3B, INTS2, LCE2C, LIG3, LPCAT3, LYRM1, MAP3K11, MAPK8, MFN2, MLLT1, MMD, MTCH1, NCOA4, OSBPL9, PEBP1, PEX12, PEX2, PEX3, PEX6, PHF21A, POM121L12, SELENOI, SIRT1, SIRT3, SLC11A2, SLC25A28, SLC38A1, SLC39A14, SMAD7, SNCA, TGFB1, TIMM9, TP53, TSC1, TTPA, ZEB1

Column: ijbsv21p1174s1.pdf-5-Fer1HCH
Genes (46): ACOT1, AIFM2, AKR1C1, AKR1C2, AKR1C3, ALDH3A2, ATF2, BCAT2, CAV1, CBS, CDH1, CDKN1A, CHMP5, CHMP6, DAZAP1, FNDC5, FTH1, FTL, FXN, FZD7, GCH1, GCLC, GPX4, HCAR1, HSF1, LAMP2, NFE2L2, NR4A1, NT5DC2, P4HB, PARK7, PIK3CA, PIR, PLA2G6, PROM2, RPTOR, RRM2, SCD, SIRT3, SLC16A1, SREBF1, SREBF2, STAT3, STK11, SUV39H1, ZFP36

Column: ijbsv21p1174s1.pdf-5-ASNS
Genes (51): AGPAT3, ARRDC3, ATF3, ATF4, ATP5MC3, ATP6V1G2, CBS, CEBPG, CXCL2, DDIT3, DRD4, DRD5, EIF2S1, FTH1, FTL, GDF15, GPT2, GPX4, HAMP, HAVCR1, HERPUD1, HMOX1, HSD17B11, IL33, IL6, JDP2, KLHL24, LURAP1L, MAFG, PCK2, PSAT1, RELA, RGS4, RPL8, SESN2, SETD1B, SLC1A4, SLC3A2, SLC7A5, STEAP3, TF, TFRC, TRIB3, TSC22D3, TUBE1, TXNIP, VEGFA, VLDLR, XBP1, ZFP69B, ZNF419

Column: ijbsv21p1174s1.pdf-6-PRKAA2
Genes (41): ACSL4, ALOX15, ATM, BACH1, CGAS, DLD, DNAJB6, HDDC3, IFNA1, IFNA10, IFNA13, IFNA14, IFNA16, IFNA17, IFNA2, IFNA21, IFNA4, IFNA5, IFNA6, IFNA7, IFNA8, IFNG, IL6, LGMN, LONP1, MDM2, MDM4, MYCN, NR1D1, POR, PPARG, PRKCA, SIRT1, SLC11A2, SMG9, SMPD1, STING1, TFRC, TLR4, TP53, WWTR1

Column: ijbsv21p1174s1.pdf-6-NFE2L2
Genes (37): ABHD12, AHCY, ARF6, BRD2, BRD3, BRD4, BRDT, CP, DECR1, FTMT, FXN, GDF15, GLRX5, GPX4, IDH2, KDM3B, MTOR, NCOA3, NEDD4L, NFE2L2, NOS2, NR5A2, PANX2, PARK7, PPARA, PPP1R13L, PRKAA2, RELA, RNF113A, SCD, SIAH2, SLC7A11, SQSTM1, TF, TFAM, TFAP2A, VDR

Column: ijbsv21p1174s1.pdf-6-MAP3K5
Genes (40): ACSF2, ALOX12, ALOX15, ALOX5, ATF4, AURKA, CAPG, CBR1, EIF2AK4, EIF2S1, ELAVL1, GABPB1, HBA1, HIC1, HMGB1, HMOX1, HNF4A, IREB2, LRRFIP1, MAPK14, MMP13, NFE2L2, NGB, NNMT, PLIN4, PRDX1, RIPK1, RRM2, SLC2A1, SLC2A12, SLC2A14, SLC2A3, SLC2A6, SLC2A8, SLC3A2, SLC7A11, SP1, STMN1, TFAP2C, YWHAE

Column: ijbsv21p1174s1.pdf-7-Gene
Genes (39): AKR1C3, ARPP19, ATP11A, C1orf94, CHMP4C, CLDN11, CRYL1, DLG3, DSE, ENPP2, EPS8, ERGIC2, FOXF2, GLRX, HEXA, HYAL1, IL17RD, LGALSL, LYVE1, MAP3K21, MTMR11, NFYC, NGEF, PERP, POLR1E, PRKCZ, PROK2, PTRHD1, RFC3, RGS3, RPN1, SCGB2A2, SGCE, SYNJ1, TIAM1, TOP1MT, TRIM29, USP4, ZDHHC9

Column: ijbsv21p1174s1.pdf-8-Gene
Genes (34): ADAMTS5, AKR1C3, ALCAM, ALDH3A2, CCND1, CD14, CD1D, CHAC2, COL4A1, CYP1B1, DMXL2, EBF1, FAT4, FZD10, GATA6, GDF15, HSD11B1, IGFBP1, IGFBP3, IRX3, LMO2, MAN1A1, MGST1, MMP1, MMP2, NQO1, PXDN, RERG, RIN2, SLC40A1, SMIM3, SPARCL1, TFPI, ZEB2

Column: ijbsv21p1174s1.pdf-8-Gene_1
Genes (35): ADTRP, CHMP4C, CHRDL2, CKB, CLEC3A, CLTRN, CNMD, COL11A2, COL9A2, DCXR, ENPP2, FOXF2, FOXQ1, GSTO2, H4C8, HAS2, HOPX, IBSP, KRT19, MT1F, MT1G, MYOT, NEFM, PDLIM1, RGS16, SCGB1D2, SCGB2A2, SDR16C5, SHISA2, SPON2, TRIM29, VAMP8, WIF1, ZNF165, ZNF185
